Paper: PMC9166340
Source: Rummagene, which extracts columns of genes from supplementary tables. Genes are given as human symbols even where the study used another organism, and not in the table's order.

Column: 12865_2022_Article_502.nxml--Immune_cell
Caption: Subsequently, an association between EZH2 levels with immune infiltration was analysed in **3**  Correlation analysis between EZH2 markers of immune cells in GEPIA2CorCD8 + T cellCD8BT cellCD3DCD3ESH2D1ATRAT1CD3GCD2B cellFCRL2KIAA0125TNFRSF17SPIBPNOCCD79AMonocyteCD115(CSF1R)TAMIL10M1 MacrophageCOX2(PTGS2)M2 MacrophageMS4A4ANeutrophilsSIGLEC5CSF3RFCGR3BCEACAM3CD116(ITGAM)Natural killer cellKIR2DL1KIR2DL3KIR2DL4Dendritic cellCD209HSD11B1HLA-DPB1HLA-DQB1HLA-DRAHLA-DPA1BCDA-1(CD1C)BDCA-4(NRP1)CD11c(ITGAX)Mast cellHDCTh1TNF-α(TNF)STAT4STAT1Th2STAT6STAT5ATfhIL21Th17IL17AEffector T cellFGFBP2FCGR3AEffector memory T cellDUSP4Central memory T cellSELLIL7RResident memory T cellITGAECXCR6MYADMExhausted T cellPD-1 (PDCD1)TIGITLAG3CXCL13LAYNResting treg T cellIL2RAEffector treg T cellCCR8TNFRSF9
Genes (50): CSF3R, FCRL2, SIGLEC5, HSD11B1, SH2D1A, HLA-DPB1, LAYN, HLA-DPA1, CEACAM3, STAT1, TNFRSF17, TNFRSF9, IL17A, HDC, IL7R, MS4A4A, CD8B, HLA-DRA, FCGR3A, TRAT1, CD3D, TIGIT, DUSP4, STIM1, KIR2DL4, STAT4, HLA-DQB1, FGFBP2, IL2RA, PNOC, SPIB, KIR2DL1, CD79A, CXCR6, LAG3, ITGAE, CCR8, SELL, MYADM, CD3G, STAT6, IL21, CD3E, CXCL13, CD2, FCGR3B, IL10, KIR2DL3, CD209, STAT5A
